Paper: PMC7731869
Source: Rummagene, which extracts columns of genes from supplementary tables. Genes are given as human symbols even where the study used another organism, and not in the table's order.

Column: Table_2.XLSX-exons-Ensembl_Gene_ID
Caption: selection procedure, we identified 38 upregulated exons and 75 downregulated exons from 107 transcripts (**Supplementary Table 2**)  Differentially expressed exons  Click here for additional data file
Genes (95): B4GALT1 BOD1 HMGB1 PPIA SIRPB1 SLC25A17 STK38L SRSF7 ZNF730 DMTF1 GCN1 SRP14 KIAA1143 CLIC5 RAPGEF2 SETDB2 TMEM43 TBP WDR35 RPS8 RTF2 ATF3 SQOR SREK1IP1 TBPL1 GMIP PRPF38A IGF2BP1 CSTB STYX PAIP1 EIF2S2 PMAIP1 HMGN5 GPX4 RAB11A SELENOW EFR3A PLD4 APPBP2 ZNF529 PKN1 EXOSC1 EPDR1 SYT17 ACOT7 STAM DCBLD1 KNL1 HMG20A GLUD1 CDK2AP2 AIF1 RPL36 ATP6V0E1 ARMC7 OAS1 SLC35B3 ZFP92 PASK CD86 CCDC15 PEX11A TMEM50A VCF2 ZNF239 TMED1 RBMX ZNF829 ELOVL4 ADIPOR2 MYO5B SPRTN NEO1 RSL24D1 ACTR10 NUCKS1 WBP4 GLG1 SNRPE ZNF433 KDM6A DDX42 TPT1 MRPL3 MPC1 CTDNEP1 RPL23 TRIM11 ZG16B HS2ST1 KIF5A SIRT7 ADAM10 SLX4IP

Column: Table_2.XLSX-exons-Gene_Symbol
Genes (96): ZG16B SRP14 C2orf81 DDX42 AIF1 TMED1 RAPGEF2 ZNF529 SQOR DMTF1 EPDR1 EIF2S2 DCBLD1 SYT17 CCDC15 BOD1 PASK TBPL1 PRPF38A CCL5 PAIP1 B4GALT1 STK38L ZNF433 SIRT7 HMG20A HMGN5 KNL1 WDR35 MYO5B STAM ELOVL4 IGF2BP1 ACTR10 SLC25A17 CD86 YAE1 HS2ST1 ADIPOR2 RAB11A GPX4 GLG1 ADAM10 WBP4 TMEM43 SPRTN PRICKLE4 TPT1 RSL24D1 CSTB SLC35B3 TRIM11 SREK1IP1 RPL36 EFR3A PKN1 VCF2 PEX11A PLD4 RTF2 ATF3 GLUD1 NUCKS1 CDK2AP2 PMAIP1 TMEM50A PPIA CTDNEP1 ACOT7 ZNF239 APPBP2 KIAA1143 NEO1 MRPL3 GMIP SIRPB1 EXOSC1 RBMX KIF5A RPL23 MPC1 ATP6V0E1 OAS1 SRSF7 SLX4IP HMGB1 STYX GCN1 SETDB2 SNRPE SELENOW TBP CLIC5 RPS8 ARMC7 KDM6A
